Paper: PMC7904509
Source: Rummagene, which extracts columns of genes from supplementary tables. Genes are given as human symbols even where the study used another organism, and not in the table's order.

Column: 10529_2021_Article_3091.nxml--Spot_ID
Caption: markers. To determine the immunogenic proteins of C. botulinum secretome, antiserum of secretary proteins (1:**3**)  Immunogenic proteins from C. botulinum type B Indian isolate SP11secretome grown in CMM media as determined by 2-DE using (4–7 narrow range pH strips) and mass spectrometryA6B5F8C4C12G2G4D7(1)F12C2
Genes (9): DIO2 RLN2 F5 ACKR2 CLIC1 F12 TWF1 DIO3 C2

Column: 10529_2021_Article_3091.nxml--Serial_no
Genes (6): F12 C4A TWF1 F8 C6orf47 C2
